Paper: PMC11369625
Source: Rummagene, which extracts columns of genes from supplementary tables. Genes are given as human symbols even where the study used another organism, and not in the table's order.

Column: cir-23-1073_table_s3_supps3.xlsx-baseline_values-Unnamed_0; cir-23-1073_table_s3_supps3.xlsx-paired_analysis-Unnamed_0
Genes (38): IL13 CCL5 KITLG TSLP LIF CCL1 IL9 CXCL9 CXCL1 CXCL13 FLT3LG CCL27 CCL17 IL10 IL7 CCL7 IL18 CXCL5 CCL8 IL3 IL17A IL4 EGF IL22 IL1A TNFSF10 CCL2 IL15 IFNL2 IL5 IL17F CXCL10 IL27 IL2 TPO CCL13 FGF2 IL6
